Gene lists read by software from the paper's tables and supplementary files (Rummagene). Names were converted to human gene symbols, whatever the organism studied; row order is not kept.

Genes (15): ANGPT4, CAV1, CDH1, CDH2, FAP, FBN2, FGF5, GLI1, GLI2, GLI3, HHIP, IGFBP6, SMO, TIMP3, VIM
Column: v1.xml-Table_2-Covariates

Paper: PMC5698105
